Paper: PMC10857940 (part 1 of 2)
Gene lists read by software from the paper's tables and supplementary files (Rummagene). Names were converted to human gene symbols, whatever the organism studied; row order is not kept.

Column: 41388_2023_2923_MOESM1_ESM.docx-2-Gene
Genes (5): CCN2, CD24, GAPDH, TEAD1, YAP1

Column: 41388_2023_2923_MOESM2_ESM.xlsx-Sheet2-gene_id
Genes (1239): AARS1, AARSD1, ABCB1, ABCC3, ABCC6, ABCG1, ACAD11, ACADS, ACAP3, ACAT1, ACBD4, ACCS, ACP6, ACSF2, ACSM3, ACTA2, ACTRT3, ACY1, ACY3, ADAMTS1, ADAMTS10, ADAMTS8, ADAMTSL4, ADGRB1, ADGRD1, ADGRG1, ADGRG2, ADM2, ADNP, ADORA1, ADSS1, AGT, AHRR, AIDA, AK7, AK9, AKR1C1, AKR1C2, AKR1C4, ALDH1L2, ALDH3A1, ALDH6A1, ALOX15, ALOX5, ALPI, ALPK2, ALPP, AMBP, AMDHD1, AMH, AMIGO1, AMIGO2, AMOTL2, AMT, ANG, ANGPTL4, ANK1, ANK3, ANKAR, ANKFN1, ANKRD1, ANKRD11, ANKRD9, ANO3, ANO9, ANOS1, ANXA2R, ANXA3, ANXA9, AOX1, AP1M2, AP3S2, APH1B, APLF, APLP1, APOC3, APOLD1, AQP7, ARC, ARFGEF3, ARG2, ARHGAP11B, ARHGAP20, ARHGAP23, ARHGAP29, ARHGAP33, ARHGAP42, ARHGEF33, ARHGEF37, ARHGEF40, ARHGEF6, ARMCX2, ARMCX3, ARPIN, ARSJ, ARX, ASAP3, ASIC3, ASNS, ASS1, ATF4, ATF5, ATG16L2, ATP13A3, ATP1B3, ATP6V0A4, ATP6V1C2, ATP8B4, AUTS2, AVIL, AXIN2, B3GALT9, BAIAP3, BBC3, BBX, BCL2L11, BCL2L2, BDKRB2, BDNF, BEST3, BHLHE40, BIK, BIRC7, BMAL1, BMP4, BMP5, BNIP3L, BRICD5, BTBD3, BTG1, BTG2, BTN2A2, C11orf86, C14orf132, C17orf113, C18orf32, C1QL4, C1RL, C1S, C2orf72, C2orf81, C3, C3orf18, C4BPA, C5, CA11, CA8, CA9, CACFD1, CACNA1B, CACNA1C, CACNA1D, CACNA1G, CACNA1H, CACNB2, CACNB4, CAMK2N1, CAMTA2, CAPN5, CAPS, CARHSP1, CARNS1, CARS1, CASKIN1, CASP1, CASP9, CASTOR1, CAV1, CAV2, CAVIN1, CAVIN2, CBL, CBS, CBX4, CBX7, CBY1, CCDC15, CCDC187, CCDC191, CCDC24, CCDC78, CCDC85A, CCDC86, CCL2, CCL26, CCN1, CCN2, CCNB1IP1, CCND1, CCND2, CCNL2, CCPG1, CD24, CD274, CD33, CD82, CD83, CDC42EP3, CDH12, CDH13, CDH17, CDH2, CDHR5, CDK10, CDK14, CDK18, CDKN1A, CEBPB, CEBPG, CELF5, CERS1, CERS4, CFAP221, CFAP74, CFB, CGREF1, CHAC1, CHD5, CHST2, CHST6, CIDEC, CIMAP1B, CIRBP, CITED2, CKMT1A, CKMT1B, CLCNKA, CLDN15, CLDN7, CLEC2D, CLGN, CLIP2, CLMN, CLPTM1L, CLRN3, CMKLR2, CNGB1, CNOT6L, CNTFR, CNTNAP3B, COL12A1, COL15A1, COL1A1, COL25A1, COL5A1, COL5A3, COL9A2, COL9A3, COMP, COXFA4L2, CPA4, CPAMD8, CPEB3, CPED1, CPM, CPS1, CPT1B, CPZ, CRACDL, CRAT, CREB3L3, CREB5, CREBRF, CREG2, CRISPLD1, CRISPLD2, CRMP1, CRY2, CRYAB, CRYBG1, CRYL1, CSAG1, CSTA, CT45A5, CTH, CTSB, CTSS, CTXND1, CUL9, CXCL2, CXCL3, CXCR4, CXXC4, CYFIP2, CYP2R1, CYP4F12, CYP4F3, DACH1, DAG1, DAPK3, DAPP1, DCAF17, DCN, DCST2, DDC, DDIT3, DDIT4, DDX47, DDX60, DEFB1, DENND2D, DENND6B, DENR, DEPTOR, DET1, DGKH, DGKQ, DGLUCY, DHDH, DHRS1, DHRS2, DHRS3, DIO2, DIRAS1, DISC1, DKK1, DLC1, DNAAF3, DNAH1, DNAH17, DNAJA1, DNAJC6, DNER, DOCK2, DOCK3, DOCK8, DOP1B, DORIP1, DPP10, DPPA2, DPYSL2, DRGX, DSC2, DSC3, DUSP3, DYNC1I1, DYNLT2, ECEL1, EDA, EFCAB12, EFEMP1, EFHD1, EFNA3, EFNB2, EGLN3, EIF4E3, EIF4EBP1, ELAPOR1, ELMO3, ELN, EML2, EMP1, ENO3, ENTPD2, ENTPD8, EPB41L3, EPB41L4A, EPCAM, EPHA2, EPHX2, EPS8L3, ERBB3, ERBB4, ERFE, ERG, ERN1, ERV3-1, ESPN, ETNPPL, EVA1A, EVPLL, EXOC3L4, EYA4, F10, FAAH2, FAM13C, FAM167A, FAM169A, FAM217B, FAM219B, FAM227A, FAT4, FBF1, FBLN5, FBN1, FBN2, FBXO32, FBXO4, FBXO43, FBXO48, FER, FGF11, FGF13, FGF2, FGFBP1, FGFR2, FHL1, FJX1, FLT3LG, FNDC10, FOSL1, FOXC1, FOXC2, FOXN4, FOXO6, FRMD3, FRMD4B, FRMD6, FRMD8, FRMPD4, FSCN2, FSTL1, FXYD3, FXYD4, FZD10, GAB1, GABBR1, GABRD, GAGE12D, GAGE12J, GAGE13, GAL3ST1, GALNT13, GALNTL6, GALT, GARNL3, GARS1, GATA5, GBP2, GCGR, GCHFR, GDF15, GDF6, GEM, GET1-SH3BGR, GFPT1, GJB2, GJB3, GKAP1, GLCE, GLIS3, GNAO1, GNAZ, GNG7, GOLGA6L9, GOLGA8A, GOLGA8B, GOLT1B, GPC2, GPC4, GPC5, GPCPD1, GPNMB, GPR153, GPR160, GPR173, GPR35, GPR63, GPR68, GPT, GPT2, GRAMD4, GRB10, GRB14, GRTP1, GSTA4, GSTO2, GSTT2, GTPBP2, GTSF1, GXYLT2, GYG2, H1-0, H2BC18, H2BC26, H2BC4, H2BC9, H4C14, H4C15, H6PD, HAL, HAP1, HAS2, HBEGF, HCN3, HDAC9, HEBP2, HEG1, HERPUD1, HES4, HEY2, HFE, HGD, HHLA2, HIVEP3, HLA-F, HMCN2, HMGA2, HNF4A, HOOK2, HOXA1, HOXB3, HOXB9, HPD, HS6ST3, HSD17B13, HSF4, HSP90AA1, HSPA8, HSPB1, HSPB6, HSPH1, HTR1D, HTR2C, HYAL3, HYKK, ICAM1, IDH1, IFFO2, IFI16, IFI27, IFIH1, IGF2BP2, IGFBP3, IGIP, IL11RA, IL17REL, IL18, IL1R1, IL1RAP, IL20RB, IL4R, IL7R, INHBB, INHBE, INKA2, INPP5J, INSIG2, INSL4, IQCH, IRAK1BP1, IRF5, IRF6, IRF7, IRX3, ISG20, ISL1, ISL2, ITGA2B, ITGA7, ITGAD, ITGB2, ITPRIP, JAG1, JAK3, JMY, KALRN, KANK4, KCNAB2, KCND3, KCNH3, KCNH5, KCNIP3, KCNJ18, KCNK6, KCNMB4, KCNQ1, KCTD13, KDM6B, KDM7A, KHK, KIAA0319, KIF16B, KIF17, KIF21B, KIRREL1, KIZ, KLC4, KLF12, KLF4, KLF8, KLHDC7A, KLHDC9, KLHL11, KLHL24, KLK1, KLLN, KMT5C, KNDC1, KPNA7, KREMEN1, KRT15, KRT17, KRT34, KRT8, KRT80, KRT9, KSR1, LAMA3, LAMB3, LAMC2, LAT2, LCN10, LCN15, LDHD, LGR4, LHFPL6, LIMA1, LINC02798, LINGO2, LIPT1, LMNTD2, LMX1B, LOC114841035, LRMDA, LRRC15, LRRC24, LRRC31, LRRC55, LRRC73, LRRC8D, LRRK2, LTBP4, LUZP2, MAB21L4, MAFA, MAFK, MAGEA12, MAGEB17, MAGEB2, MAGED1, MAMDC2, MAMDC4, MAMLD1, MAP3K12, MAPK8IP1, MARCOL, MARS1, MARVELD2, MASP1, MAST1, MATR3, MB, MB21D2, MCC, MDFIC, MDGA1, MDK, MECOM, MEGF6, MEIS2, METTL15, MFAP5, MFNG, MGAT4A, MGAT5, MIA2, MIB2, MISO1, MISP3, MLC1, MLXIPL, MMD, MOGAT3, MOSPD3, MPP7, MPZL2, MRNIP, MRPL30, MSLN, MSRB3, MST1, MT1E, MT1X, MTMR11, MTNAP1, MUC12, MUC16, MUC5B, MXI1, MYC, MYL9, MYLK, MYO15B, MYO1A, MYO7B, MYPN, MYZAP, MZF1, N4BP3, NAA11, NAT16, NCCRP1, NDUFAF8, NEBL, NEK10, NEU3, NEURL1B, NFIL3, NGEF, NIBAN1, NICN1, NIPA1, NKTR, NKX3-2, NMNAT3, NMRK1, NNMT, NOG, NOSTRIN, NOXA1, NOXO1, NPHS1, NPIPA1, NPIPA5, NPIPA6, NPIPA7, NPIPA8, NPIPB8, NR4A2, NR4A3, NREP, NRG2, NRL, NRTN, NRXN2, NRXN3, NTN4, NUDT7, NUPR1, NWD1, NXPH4, OASL, OBSCN, ODAD3, ODAD4, OGFRL1, OLFML1, OLR1, OPLAH, OPTN, ORAI2, OSBPL10, OSBPL6, OSR2, OTOG, OTUD7A, OVGP1, P2RX5, P4HA3, PABPC1L, PAGE1, PAIP2B, PAN2, PAOX, PAPLN, PAPPA, PAPPA2, PAPSS2, PAQR6, PAQR8, PARP10, PARP3, PAX6, PC, PCDH1, PCDH12, PCDH7, PCDH9, PCK1, PCK2, PCSK1, PCSK4, PCYOX1L, PDE10A, PDE1A, PDE7B, PDGFD, PDK1, PDK3, PDK4, PDLIM3, PDXP, PDZD2, PDZD7, PDZK1IP1, PELI2, PER2, PEX11G, PFKFB4, PGF, PGM2L1, PGPEP1, PHF21A, PHGDH, PHLDA2, PHPT1, PHYKPL, PID1, PIGZ, PILRA, PIMREG, PIP5K1B, PIP5KL1, PKD1, PKD2, PLA2G4B, PLAC8, PLAT, PLBD1, PLCB1, PLCD1, PLCH1, PLCH2, PLEKHA5, PLEKHG1, PLEKHG5, PLIN4, PLK2, PLSCR4, PLXNA3, PLXNB3, PMAIP1, PMCH, PMF1-BGLAP, PMM1, PNCK, PNMA2, PNPLA7, POLR1G, POPDC1, POU2F3, PPARGC1A, PPFIA4, PPM1H, PPP1R14D, PPP1R3E, PPP1R3G, PPP2R2B, PPP2R5B, PRDM16, PRDM6, PRKCB, PRKD1, PRODH, PROS1, PRPF40B, PRPH, PRR15, PRRT2, PRSS16, PRTG, PRTN3, PRX, PSAPL1, PSAT1, PSG4, PSMB9, PSMD1, PSPH, PTCH2, PTGDS, PTGES, PTGES3L-AARSD1, PTGS2, PTK2B, PTK6, PTN, PTP4A1, PTP4A3, PTPN13, PTPRB, PTPRH, PTPRU, PXK, PXMP4, PXYLP1, PZP, QPRT, QRICH2, R3HDM2, RAB11FIP4, RAB17, RAB26, RAB37, RAD54L2, RADX, RAPGEF2, RASA4, RASA4B, RASAL2, RASGEF1B, RASGRP2, RASSF6, RBCK1, RC3H1, RCOR2, RDH5, RFX3, RGL3, RGS11, RGS2, RGS5, RHBDL1, RHBDL2, RHBDL3, RHEBL1, RHOU, RHPN1, RIGI, RIMKLA, RIPK4, RMI2, RNASE4, RND1, RND3, RNF146, RNF157, RNF182, RNF187, RNF223, RNF39, RNF4, RNF43, ROM1, ROR1, RORC, RREB1, RTKN2, RTN2, RUNDC3B, RWDD2A, S100A14, S100A3, S100P, S100PBP, S1PR1, SAMD11, SAMD12, SARS1, SAT1, SATB1, SCAMP5, SCARA5, SCIN, SCN4A, SCNN1A, SCNN1D, SCUBE1, SDC2, SDR16C5, SEC31B, SELENBP1, SELENOP, SEMA3A, SEMA5A, SEMA7A, SEPSECS, SEPTIN1, SEPTIN3, SERPINB1, SERPINF2, SERPINH1, SERTAD4, SESN2, SESN3, SETDB2, SEZ6L2, SFI1, SGCZ, SGK1, SGSM1, SH2D3C, SH2D6, SH3BGRL2, SH3BP2, SH3GL2, SH3TC1, SH3TC2, SHC2, SHD, SHFL, SHOX2, SIAE, SIRPA, SLC12A1, SLC19A1, SLC22A4, SLC23A1, SLC25A27, SLC25A36, SLC25A42, SLC25A45, SLC27A1, SLC27A2, SLC27A6, SLC29A4, SLC2A13, SLC35E2B, SLC38A3, SLC43A1, SLC50A1, SLC51B, SLC67A1, SLC6A15, SLC6A16, SLC6A9, SLC7A2, SLC7A7, SLCO1B3, SLCO2B1, SLFN5, SLIT1, SMC1B, SMOC1, SMOX, SMPD3, SMPDL3A, SNAI2, SNAP25, SNED1, SNURF, SNX15, SOAT1, SOCS3, SORBS1, SORBS2, SOX17, SOX7, SOX9, SP5, SPAG4, SPHK1, SPINK1, SPINK5, SPINK6, SPIRE2, SPMIP4, SPOCK1, SPRY1, SRCIN1, SRM, ST6GALNAC2, STARD5, STARD9, STC2, STMN3, STOX1, STRA6, STX11, STX1A, STXBP6, SULT1A3, SUSD2, SVEP1, SVOPL, SYT17, SZRD1, TAGLN, TAT, TBC1D3D, TBC1D3L, TBC1D5, TBX19, TC2N, TCEA2, TCEA3, TCEANC, TCF20, TCF4, TCF7, TCF7L1, TCIRG1, TCN2, TCP11L2, TDRD9, TEF, TEKTIP1, TENT5B, TENT5C, TESC, TESK2, TGFA, TGFB2, TGIF2, TGM1, THBS1, THEM5, THSD4, TINAGL1, TJP3, TLCD2, TLE4, TLL2, TLR3, TM4SF5, TMC4, TMEM116, TMEM156, TMEM158, TMEM253, TMEM37, TMEM40, TMEM47, TMEM52, TMEM52B, TMEM79, TMEM9, TMEM91, TMPRSS4, TMPRSS9, TMT1A, TNC, TNFRSF10D, TNFRSF12A, TNFRSF1B, TNFRSF21, TNFRSF25, TNFRSF6B, TNFRSF9, TNNC1, TNS4, TNXB, TOGARAM2, TOMM40L, TOX, TOX3, TP73, TPD52L1, TPPP, TRABD2B, TRAF1, TRANK1, TRIB3, TRIM10, TRIM15, TRIM2, TRIM31, TRIM36, TRIML2, TRPM4, TSC22D3, TSHZ2, TSNARE1, TSPAN1, TSPAN18, TSSK6, TTLL1, TUBB2B, TUBE1, TUBG2, TXLNA, TXNIP, TXNRD1, UBASH3B, UBD, UBFD1, UBTD1, ULBP1, ULK1, UNC5B, UPK3B, UPRT, USH1C, UTRN, VAV3, VEGFA, VEPH1, VGLL3, VIL1, VIPR2, VPS37D, VWA7, WDR31, WDR72, WDR77, WDR90, WFDC1, WFIKKN1, WNT5A, WNT6, WTIP, XAGE2, XBP1, XYLT1, YAP1, YARS1, YJU2B, YPEL2, YPEL3, YPEL4, YPEL5, ZACN, ZBED8, ZBTB37, ZBTB46, ZBTB7C, ZC3H6, ZDBF2, ZDHHC1, ZDHHC11B, ZDHHC2, ZFP3, ZFP62, ZFP90, ZMAT1, ZNF140, ZNF213, ZNF250, ZNF251, ZNF285, ZNF311, ZNF365, ZNF391, ZNF395, ZNF396, ZNF397, ZNF420, ZNF449, ZNF467, ZNF48, ZNF497, ZNF501, ZNF514, ZNF524, ZNF575, ZNF621, ZNF713, ZNF75A, ZNF76, ZNF778, ZNF821, ZNF84, ZNF846, ZNF862, ZNF883, ZNFX1, ZNRD2, ZSWIM9

Column: 41388_2023_2923_MOESM2_ESM.xlsx-Sheet2-gene_name
Genes (1237): AARS1, AARSD1, ABCB1, ABCC3, ABCC6, ABCG1, ACAD11, ACADS, ACAP3, ACAT1, ACBD4, ACCS, ACP6, ACSF2, ACSM3, ACTA2, ACTRT3, ACY1, ACY3, ADAMTS1, ADAMTS10, ADAMTS8, ADAMTSL4, ADGRB1, ADGRD1, ADGRG1, ADGRG2, ADM2, ADNP, ADORA1, ADSS1, AGT, AHRR, AIDA, AK7, AK9, AKR1C1, AKR1C2, AKR1C4, ALDH1L2, ALDH3A1, ALDH6A1, ALOX15, ALOX5, ALPI, ALPK2, ALPP, AMBP, AMDHD1, AMH, AMIGO1, AMIGO2, AMOTL2, AMT, ANG, ANGPTL4, ANK1, ANK3, ANKAR, ANKFN1, ANKRD1, ANKRD11, ANKRD9, ANO3, ANO9, ANOS1, ANXA2R, ANXA3, ANXA9, AOX1, AP1M2, AP3S2, APH1B, APLF, APLP1, APOC3, APOLD1, AQP7, ARC, ARFGEF3, ARG2, ARHGAP20, ARHGAP23, ARHGAP29, ARHGAP33, ARHGAP42, ARHGEF33, ARHGEF37, ARHGEF40, ARHGEF6, ARMCX2, ARMCX3, ARPIN, ARSJ, ARX, ASAP3, ASIC3, ASNS, ASS1, ATF4, ATF5, ATG16L2, ATP13A3, ATP1B3, ATP6V0A4, ATP6V1C2, ATP8B4, AUTS2, AVIL, AXIN2, B3GALT9, BAIAP3, BBC3, BBX, BCL2L11, BCL2L2, BDKRB2, BDNF, BEST3, BHLHE40, BIK, BIRC7, BMAL1, BMP4, BMP5, BNIP3L, BRICD5, BTBD3, BTG1, BTG2, BTN2A2, C11orf86, C14orf132, C17orf113, C18orf32, C1QL4, C1RL, C1S, C2orf72, C2orf81, C3, C3orf18, C4BPA, C5, CA11, CA8, CA9, CACFD1, CACNA1B, CACNA1C, CACNA1D, CACNA1G, CACNA1H, CACNB2, CACNB4, CAMK2N1, CAMTA2, CAPN5, CAPS, CARHSP1, CARNS1, CARS1, CASKIN1, CASP1, CASP9, CASTOR1, CAV1, CAV2, CAVIN1, CAVIN2, CBL, CBS, CBX4, CBX7, CBY1, CCDC15, CCDC187, CCDC191, CCDC24, CCDC78, CCDC85A, CCDC86, CCL2, CCL26, CCN1, CCN2, CCNB1IP1, CCND1, CCND2, CCNL2, CCPG1, CD24, CD274, CD33, CD82, CD83, CDC42EP3, CDH12, CDH13, CDH17, CDH2, CDHR5, CDK10, CDK14, CDK18, CDKN1A, CEBPB, CEBPG, CELF5, CERS1, CERS4, CFAP221, CFAP74, CFB, CGREF1, CHAC1, CHD5, CHST2, CHST6, CIDEC, CIMAP1B, CIRBP, CITED2, CKMT1A, CKMT1B, CLCNKA, CLDN15, CLDN7, CLEC2D, CLGN, CLIP2, CLMN, CLPTM1L, CLRN3, CMKLR2, CNGB1, CNOT6L, CNTFR, CNTNAP3B, COL12A1, COL15A1, COL1A1, COL25A1, COL5A1, COL5A3, COL9A2, COL9A3, COMP, COXFA4L2, CPA4, CPAMD8, CPEB3, CPED1, CPM, CPS1, CPT1B, CPZ, CRACDL, CRAT, CREB3L3, CREB5, CREBRF, CREG2, CRISPLD1, CRISPLD2, CRMP1, CRY2, CRYAB, CRYBG1, CRYL1, CSAG1, CSTA, CT45A5, CTH, CTSB, CTSS, CTXND1, CUL9, CXCL2, CXCL3, CXCR4, CXXC4, CYFIP2, CYP2R1, CYP4F12, CYP4F3, DACH1, DAG1, DAPK3, DAPP1, DCAF17, DCN, DCST2, DDC, DDIT3, DDIT4, DDX47, DDX60, DEFB1, DENND2D, DENND6B, DENR, DEPTOR, DET1, DGKH, DGKQ, DGLUCY, DHDH, DHRS1, DHRS2, DHRS3, DIO2, DIRAS1, DISC1, DKK1, DLC1, DNAAF3, DNAH1, DNAH17, DNAJA1, DNAJC6, DNER, DOCK2, DOCK3, DOCK8, DOP1B, DORIP1, DPP10, DPPA2, DPYSL2, DRGX, DSC2, DSC3, DUSP3, DYNC1I1, DYNLT2, ECEL1, EDA, EFCAB12, EFEMP1, EFHD1, EFNA3, EFNB2, EGLN3, EIF4E3, EIF4EBP1, ELAPOR1, ELMO3, ELN, EML2, EMP1, ENO3, ENTPD2, ENTPD8, EPB41L3, EPB41L4A, EPCAM, EPHA2, EPHX2, EPS8L3, ERBB3, ERBB4, ERFE, ERG, ERN1, ERV3-1, ESPN, ETNPPL, EVA1A, EVPLL, EXOC3L4, EYA4, F10, FAAH2, FAM13C, FAM167A, FAM169A, FAM217B, FAM219B, FAM227A, FAT4, FBF1, FBLN5, FBN1, FBN2, FBXO32, FBXO4, FBXO43, FBXO48, FER, FGF11, FGF13, FGF2, FGFBP1, FGFR2, FHL1, FJX1, FLT3LG, FNDC10, FOSL1, FOXC1, FOXC2, FOXN4, FOXO6, FRMD3, FRMD4B, FRMD6, FRMD8, FRMPD4, FSCN2, FSTL1, FXYD3, FXYD4, FZD10, GAB1, GABBR1, GABRD, GAGE12D, GAGE12J, GAGE13, GAL3ST1, GALNT13, GALNTL6, GALT, GARNL3, GATA5, GBP2, GCGR, GCHFR, GDF15, GDF6, GEM, GET1-SH3BGR, GFPT1, GJB2, GJB3, GKAP1, GLCE, GLIS3, GNAO1, GNAZ, GNG7, GOLGA6L9, GOLGA8A, GOLGA8B, GOLT1B, GPC2, GPC4, GPC5, GPCPD1, GPNMB, GPR153, GPR160, GPR173, GPR35, GPR63, GPR68, GPT, GPT2, GRAMD4, GRB10, GRB14, GRTP1, GSTA4, GSTO2, GSTT2, GTPBP2, GTSF1, GXYLT2, GYG2, H1-0, H2BC18, H2BC26, H2BC9, H4C14, H4C15, H6PD, HAL, HAP1, HAS2, HBEGF, HCN3, HDAC9, HEBP2, HEG1, HERPUD1, HES4, HEY2, HFE, HGD, HHLA2, HIVEP3, HLA-F, HMCN2, HMGA2, HNF4A, HOOK2, HOXA1, HOXB3, HOXB9, HPD, HS6ST3, HSD17B13, HSF4, HSP90AA1, HSPA8, HSPB1, HSPB6, HSPH1, HTR1D, HTR2C, HYAL3, HYKK, ICAM1, IDH1, IFFO2, IFI16, IFI27, IFIH1, IGF2BP2, IGFBP3, IGIP, IGSF9B, IL11RA, IL17REL, IL18, IL1R1, IL1RAP, IL20RB, IL4R, IL7R, INHBB, INHBE, INKA2, INPP5J, INSIG2, INSL4, IQCH, IRAK1BP1, IRF5, IRF6, IRF7, IRX3, ISG20, ISL1, ISL2, ITGA2B, ITGA7, ITGAD, ITGB2, ITPRIP, JAG1, JAK3, JMY, KALRN, KANK4, KCNAB2, KCND3, KCNH3, KCNH5, KCNIP3, KCNJ18, KCNK6, KCNMB4, KCNQ1, KCTD13, KDM6B, KDM7A, KHK, KIAA0319, KIF16B, KIF17, KIF21B, KIRREL1, KIZ, KLC4, KLF12, KLF4, KLF8, KLHDC7A, KLHDC9, KLHL11, KLHL24, KLK1, KLLN, KMT5C, KNDC1, KPNA7, KREMEN1, KRT15, KRT17, KRT34, KRT8, KRT80, KRT9, KSR1, LAMA3, LAMB3, LAMC2, LAT2, LCN10, LCN15, LDHD, LGR4, LHFPL6, LIMA1, LINGO2, LIPT1, LMNTD2, LMX1B, LRMDA, LRRC15, LRRC24, LRRC31, LRRC55, LRRC73, LRRC8D, LRRK2, LTBP4, LUZP2, MAB21L4, MAFA, MAFK, MAGEA12, MAGEB17, MAGEB2, MAGED1, MAMDC2, MAMDC4, MAMLD1, MAP3K12, MAPK8IP1, MARCOL, MARVELD2, MASP1, MAST1, MATR3, MB, MB21D2, MCC, MDFIC, MDGA1, MDK, MECOM, MEGF6, MEIS2, METTL15, MFAP5, MFNG, MGAT4A, MGAT5, MIA2, MIB2, MISO1, MISP3, MLC1, MLXIPL, MMD, MOGAT3, MOSPD3, MPP7, MPZL2, MRNIP, MRPL30, MSLN, MSRB3, MST1, MT-ND6, MT1E, MT1X, MTMR11, MTNAP1, MUC12, MUC16, MUC5B, MXI1, MYC, MYL9, MYLK, MYO15B, MYO18A, MYO1A, MYO7B, MYPN, MYZAP, MZF1, N4BP3, NAA11, NAT16, NCCRP1, NDUFAF8, NEBL, NEK10, NEU3, NEURL1B, NFIL3, NGEF, NIBAN1, NICN1, NIPA1, NKTR, NKX3-2, NMNAT3, NMRK1, NNMT, NOG, NOSTRIN, NOXA1, NOXO1, NPHS1, NPIPA1, NPIPA5, NPIPA7, NPIPA8, NPIPB8, NR4A2, NR4A3, NREP, NRG2, NRL, NRTN, NRXN2, NRXN3, NTN4, NUDT7, NUPR1, NWD1, NXPH4, OASL, OBSCN, ODAD3, ODAD4, OGFRL1, OLFML1, OLR1, OPLAH, OPTN, ORAI2, OSBPL10, OSBPL6, OSR2, OTOG, OTUD7A, OVGP1, P2RX5, P4HA3, PABPC1L, PAGE1, PAIP2B, PAK6, PAN2, PAOX, PAPLN, PAPPA, PAPPA2, PAPSS2, PAQR6, PAQR8, PARP10, PARP3, PAX6, PC, PCDH1, PCDH12, PCDH7, PCDH9, PCK1, PCK2, PCSK1, PCSK4, PCYOX1L, PDE10A, PDE1A, PDE7B, PDGFD, PDK1, PDK3, PDK4, PDLIM3, PDXP, PDZD2, PDZD7, PDZK1IP1, PELI2, PER2, PEX11G, PFKFB4, PGF, PGM2L1, PGPEP1, PHF21A, PHGDH, PHLDA2, PHPT1, PHYKPL, PID1, PIGZ, PILRA, PIMREG, PIP5K1B, PIP5KL1, PKD1, PKD2, PLA2G4B, PLAC8, PLAT, PLBD1, PLCB1, PLCD1, PLCH1, PLCH2, PLEKHA5, PLEKHG1, PLEKHG5, PLIN4, PLK2, PLSCR4, PLXNA3, PLXNB3, PMAIP1, PMCH, PMF1-BGLAP, PMM1, PNCK, PNMA2, PNPLA7, POLR1G, POPDC1, POU2F3, PPARGC1A, PPFIA4, PPM1H, PPP1R14D, PPP1R3E, PPP1R3G, PPP2R2B, PPP2R5B, PRDM16, PRDM6, PRKCB, PRKD1, PRODH, PROS1, PRPF40B, PRPH, PRR15, PRRT2, PRSS16, PRTG, PRTN3, PRX, PSAPL1, PSAT1, PSG4, PSMB9, PSMD1, PSPH, PTCH2, PTGDS, PTGES, PTGES3L-AARSD1, PTGS2, PTK2B, PTK6, PTN, PTP4A1, PTP4A3, PTPN13, PTPRB, PTPRH, PTPRU, PXK, PXMP4, PXYLP1, PZP, QPRT, QRICH2, R3HDM2, RAB11FIP4, RAB17, RAB26, RAB37, RAD54L2, RADX, RAPGEF2, RASA4, RASA4B, RASAL2, RASGEF1B, RASGRP2, RASSF6, RBCK1, RC3H1, RCOR2, RDH5, RFX3, RGL3, RGS11, RGS2, RGS5, RHBDL1, RHBDL2, RHBDL3, RHEBL1, RHOU, RHPN1, RIGI, RIMKLA, RIPK4, RMI2, RNASE4, RND1, RND3, RNF146, RNF157, RNF182, RNF187, RNF223, RNF39, RNF4, RNF43, ROM1, ROR1, RORC, RREB1, RTKN2, RTN2, RUNDC3B, RWDD2A, S100A14, S100A3, S100P, S100PBP, S1PR1, SAMD11, SAMD12, SAT1, SATB1, SCAMP5, SCARA5, SCIN, SCN4A, SCNN1A, SCNN1D, SCUBE1, SDC2, SDR16C5, SEC31B, SELENBP1, SELENOP, SEMA3A, SEMA5A, SEMA7A, SEPSECS, SEPTIN1, SEPTIN3, SERPINB1, SERPINF2, SERPINH1, SERTAD4, SESN2, SESN3, SETDB2, SEZ6L2, SFI1, SGCZ, SGK1, SGSM1, SH2D3C, SH2D6, SH3BGRL2, SH3BP2, SH3GL2, SH3TC1, SH3TC2, SHC2, SHD, SHFL, SHOX2, SIAE, SIRPA, SLC12A1, SLC19A1, SLC22A4, SLC23A1, SLC25A27, SLC25A36, SLC25A42, SLC25A45, SLC27A1, SLC27A2, SLC27A6, SLC29A4, SLC2A13, SLC35E2B, SLC38A3, SLC43A1, SLC50A1, SLC51B, SLC67A1, SLC6A15, SLC6A16, SLC6A9, SLC7A2, SLC7A7, SLCO1B3, SLCO2B1, SLFN5, SLIT1, SMC1B, SMOC1, SMOX, SMPD3, SMPDL3A, SNAI2, SNAP25, SNED1, SNURF, SNX15, SOAT1, SOCS3, SORBS1, SORBS2, SOX17, SOX7, SOX9, SP5, SPAG4, SPHK1, SPINK1, SPINK5, SPINK6, SPIRE2, SPMIP4, SPOCK1, SPRY1, SRCIN1, SRM, ST6GALNAC2, STARD5, STARD9, STC2, STMN3, STOX1, STRA6, STX11, STX1A, STXBP6, SULT1A3, SUSD2, SVEP1, SVOPL, SYT17, SZRD1, TAGLN, TAT, TBC1D3D, TBC1D3L, TBC1D5, TBX19, TC2N, TCEA2, TCEA3, TCEANC, TCF20, TCF4, TCF7, TCF7L1, TCIRG1, TCN2, TCP11L2, TDRD9, TEF, TEKTIP1, TENT5B, TENT5C, TESC, TESK2, TGFA, TGFB2, TGIF2, TGM1, THBS1, THEM5, THSD4, TINAGL1, TJP3, TLCD2, TLE4, TLL2, TLR3, TM4SF5, TMC4, TMC6, TMEM116, TMEM156, TMEM158, TMEM253, TMEM37, TMEM40, TMEM47, TMEM52, TMEM52B, TMEM79, TMEM9, TMEM91, TMPRSS4, TMPRSS9, TMT1A, TNC, TNFRSF10D, TNFRSF12A, TNFRSF1B, TNFRSF21, TNFRSF25, TNFRSF6B, TNFRSF9, TNNC1, TNS4, TNXB, TOGARAM2, TOMM40L, TOX, TOX3, TP73, TPD52L1, TPPP, TRABD2B, TRAF1, TRANK1, TRIB3, TRIM10, TRIM15, TRIM2, TRIM31, TRIM36, TRIML2, TRPM4, TSC22D3, TSHZ2, TSNARE1, TSPAN1, TSPAN18, TSSK6, TTLL1, TUBB2B, TUBE1, TUBG2, TXLNA, TXNIP, TXNRD1, UBASH3B, UBD, UBFD1, UBTD1, ULBP1, ULK1, UNC5B, UPK3B, UPRT, USH1C, UTRN, VAV3, VEGFA, VEPH1, VGLL3, VIL1, VIPR2, VPS37D, VWA7, WDR31, WDR72, WDR77, WDR90, WFDC1, WFIKKN1, WNT5A, WNT6, WTIP, XAGE2, XBP1, XYLT1, YAP1, YARS1, YJU2B, YPEL2, YPEL3, YPEL4, YPEL5, ZACN, ZBED8, ZBTB37, ZBTB46, ZBTB7C, ZC3H6, ZDBF2, ZDHHC1, ZDHHC11B, ZDHHC2, ZFP3, ZFP62, ZFP90, ZMAT1, ZNF117, ZNF140, ZNF213, ZNF250, ZNF251, ZNF285, ZNF311, ZNF365, ZNF391, ZNF395, ZNF396, ZNF397, ZNF420, ZNF449, ZNF467, ZNF48, ZNF497, ZNF501, ZNF514, ZNF524, ZNF575, ZNF621, ZNF713, ZNF75A, ZNF76, ZNF778, ZNF821, ZNF84, ZNF846, ZNF862, ZNF883, ZNFX1, ZNRD2, ZSWIM9
